Paper: PMC9038204
Source: Rummagene, which extracts columns of genes from supplementary tables. Genes are given as human symbols even where the study used another organism, and not in the table's order.

Column: pbio.3001601.s007.xlsx-Fig_4D-Unnamed_0
Caption: images. The data underlying the graphs shown in the figure can be found in **S1 Data**  Numerical data for Figs 1B, 1C, 2C, 3A, 3C, 3F, 4D, 4G, 5A, 5B, 5C, 5D, 5E, 6A, 6B, 6C, 6D and 6E and S1A and S2B.(XLSX)  Click here for additional data file
Genes (5): SNX1, SNX2, SNX5, SNX6, VPS35
